Gene lists read by software from the paper's tables and supplementary files (Rummagene). Names were converted to human gene symbols, whatever the organism studied; row order is not kept.

Genes (16): AURKA, CCNA2, CCNE2, CDK1, CEP152, E2F1, E2F2, E2F3, LMO4, MDM2, MYCN, NEK2, PIM1, PIN1, PLK4, STIL
Column: 13048_2016_Article_224.nxml--Gene
Caption: We analyzed expression levels of genes including CCNA2, CDK1, NEK2, AURKA, MYCN, CCNE2, STIL, LMO**4**  Correlation between expression levels of KIFC1 and genes whose dysregulation drives centrosome amplificationCCNA2NEK2E2F1CDK1E2F2AURKASTILCCNE2LMO4PLK4MYCNE2F3MDM2PIN1CEP152PIM1

Genes (12): BIRC5, BRCA2, CKAP5, CROCC, CTAG2, ESPL1, KIF15, NDE1, NEK2, PLK1, SAC3D1, TOP2A
Column: 13048_2016_224_MOESM1_ESM.docx-0-GENE_SYMBOL

Genes (57): ANLN, ASNS, AURKA, BIRC5, BTG3, BUB1, BUB1B, CCNA2, CDC25B, CDC25C, CDC27, CDC6, CDC7, CDCA5, CDK2, CDKN2A, CDKN2C, CDKN2D, CDKN3, CENPE, CENPF, CIT, DBF4, DDX11, E2F1, ESPL1, FASTKD4, FBXO5, GSPT1, KIF11, KIF15, KIF22, KIF23, KIF2C, KNTC1, MAD2L1, MAD2L2, NCAPH, NEK2, NUSAP1, PIN1, PKMYT1, PLK1, POLA1, POLD1, POLE, PPP5C, PRC1, RCC1, SKP2, SMC1A, SMC4, STMN1, TPX2, TTK, UBE2C, ZWINT
Column: 13048_2016_224_MOESM1_ESM.docx-1-GENE_SYMBOL

Genes (19): CKAP5, CPAP, KIF11, KIF1A, KIF1B, KIF23, KIF2C, KIF4A, MAP1S, NLGN1, NUSAP1, PRC1, RCC1, SMC1A, SNAP29, STMN1, TTK, TUBG1, YKT6
Column: 13048_2016_224_MOESM1_ESM.docx-2-GENE_SYMBOL

Paper: PMC5477851
